Source: Rummagene, which extracts columns of genes from supplementary tables. Genes are given as human symbols even where the study used another organism, and not in the table's order.

Genes (51): ALDH1A2, ANXA1, ANXA3, ASS1, BPGM, CANT1, CAPG, CLPP, COX5B, CYP51A1, DDX21, DECR1, EIF5, EPS8, ERBB2, GPRASP2, HNMT, KPNA4, LCP1, LRRC59, MCM6, MEF2D, MSN, NASP, OSMR, PAK1, PCYT2, PDIA3, PIK3R1, PLGRKT, PMPCA, PPP1R13L, PRKCA, PRKCD, RAB3GAP1, RRBP1, S100A10, SCAF11, SELENBP1, SFN, SPDL1, SRC, STOM, STUB1, STX4, STXBP1, TKT, TNS1, TOMM20, UGDH, VARS1
Column: 41467_2018_6642_MOESM8_ESM.xlsx-Table_S16-Supplementary_Data_5_-_Western_blot_band_intensities_used_for_orthogonal_validation
Caption: measured by MS-based proteomics, either by an unbiased tandem mass tag (TMT) 10plex shotgun strategy1**5**  Supplementary Data 5

Genes (28): ALDH1A2, ANXA1, ANXA3, ASS1, BPGM, CANT1, CAP2, CAPG, DECR1, EPS8, ERBB2, HNMT, LCP1, MEF2D, MSN, PAK1, PCYT2, PIK3R1, PRKCA, PRKCD, RRBP1, SELENBP1, SFN, SRC, STOM, STUB1, STXBP1, UGDH
Column: 41467_2018_6642_MOESM13_ESM.xlsx-Table_S14-Unnamed_2
Caption: resolution (AGC 1e6) defined by a scheduled Parallel Reaction Monitoring (PRM) method (Supplementary Data **10**)  Supplementary Data 10

Genes (27): ALDH1A2, ANXA1, ANXA3, ASS1, BPGM, CANT1, CAPG, CLPP, DECR1, EPS8, ERBB2, HNMT, LCP1, MEF2D, MSN, PAK1, PCYT2, PIK3R1, PRKCD, RRBP1, SELENBP1, SFN, SRC, STOM, STUB1, STXBP1, UGDH
Column: 41467_2018_6642_MOESM7_ESM.xlsx-Table_S4-Supplementary_Data_4_-_Ratio_to_standard_determined_by_PRM
Caption: shotgun strategy15 or by a target proteomics Parallel Reaction Monitoring (PRM) strategy (Supplementary Data 3-**4**)  Supplementary Data 4

Genes (22): COX5B, CYP51A1, DDX21, EIF5, KPNA4, LRRC59, MCM6, MSN, NASP, OSMR, PDIA3, PLGRKT, PMPCA, PPP1R13L, RAB3GAP1, S100A10, SCAF11, STX4, TKT, TNS1, TOMM20, VARS1
Column: 41467_2018_6642_MOESM6_ESM.xlsx-Table_S5-Supplementary_Data_3_-_Relative_protein_abundance_normalized_reporter_intensity_determined_by_TMT10plex
Caption: shotgun strategy15 or by a target proteomics Parallel Reaction Monitoring (PRM) strategy (Supplementary Data **3**)  Supplementary Data 3

Paper: PMC6175901
